Gene lists read by software from the paper's tables and supplementary files (Rummagene). Names were converted to human gene symbols, whatever the organism studied; row order is not kept.

Genes (60): ADD1, AFDN, AHNAK, ANXA2, ARHGAP11A, ARHGEF1, ARID3A, ASIC4, ATAT1, BAIAP2, CALM1, CARHSP1, CAV1, CD2AP, CDC42EP1, CHCHD3, CTNNB1, DCDC2, DNM1, DUSP6, EIF4B, FLNA, FLNB, G6PD, GRB10, HDAC7, HDLBP, HNRNPUL2, IFI16, KPNA4, LIMD1, LMNA, MAP3K2, MARCKS, MET, MLPH, MTDH, NAV3, NCS1, NUCKS1, PALLD, PARD3, PKM, PKP3, PPFIA1, PPP1R12A, PTPN11, PXN, RPS6KA3, SH2D4A, SORBS1, SORBS2, SPAG9, SPTBN1, STK11IP, TCEA3, TGOLN2, TJP2, WWC1, ZC2HC1A
Column: mmc1.xlsx-Table_3-Unnamed_1
Caption: Multimedia component 1

Paper: PMC6833346
